Gene lists read by software from the paper's tables and supplementary files (Rummagene). Names were converted to human gene symbols, whatever the organism studied; row order is not kept.

Genes (420): B3GNT8, MACF1, SUPT3H, HELLS, HAPLN3, TRABD2A, ICOS, PLEKHG5, GNA15, SCN9A, SLC12A4, MOB3B, SLC37A1, PPDPF, TNIP2, H1-0, HECW2, PLCG2, SOCS2, CLCF1, VIT, CORO6, GFRA2, ANO9, PCDH1, STEAP4, EVI5, RNF187, MLF1, NME8, THAP6, ACACB, ATL1, PHLDA2, INPP5B, CTSF, SLC7A10, CDC50A, ACYP2, SDF4, NIN, TMEM51, FAM89B, CD8A, HLA-DPB1, ACTA2, CHCHD7, BACH2, ST8SIA1, DPM2, SWAP70, DEPTOR, MRPL36, CLTB, ZNF280D, GMDS, MAP3K6, NDUFS8, CRY1, PFN2, GPATCH1, NAP1L1, FBXO32, PDGFB, SAV1, SPATC1L, CELSR3, CLEC11A, CSGALNACT1, LRRC37A2, PAK1, ABCB9, NENF, ELANE, CCDC3, PDGFD, STAG3, SERPINB1, FAM13A, FITM2, METRNL, UBE2H, RAD17, ROCK2, AHR, ACBD3, ADAR, CCDC50, CARD8, ACVR2A, CLPP, DDX31, CADM1, TCN2, RBM39, MRPS6, FBXL20, ATP8A2, C1orf122, MGAT3, DENND2D, CTSW, ANAPC15, ZNF717, PXDN, SOAT1, TNFRSF10B, TM2D3, CAMK4, DIPK2A, SLC25A34, TNXB, PDZK1IP1, TMEM43, PLA2G6, SLC25A24, URGCP, DYNC1LI1, FIG4, CD274, PTK2B, RPIA, FUT8, NTAQ1, LMO4, NUP35, LTBP4, C1orf21, MRPL2, ITGA1, NUDT7, C11orf21, PHYH, ZNF532, GZMK, ZFP30, RFFL, USP44, GLUL, SH3PXD2A, SH2D4A, ZNF701, CHKB, ZSWIM7, DRAM1, ICMT, AP2M1, TGM2, CCL4L2, TPST2, KIFC2, SFRP2, ZNF585B, NFKBIZ, TUFT1, C17orf107, LGALS9B, CPNE7, ICA1, TSFM, DNPH1, SPECC1, NUCKS1, LUZP1, HLA-E, PCMT1, DCAF4, SCGB3A1, ZGPAT, LGALS9, CPSF3, FADS1, RNF10, PLAU, DNAJB12, RHOH, CCNE1, DYSF, ARPC5, SPATC1, PAQR4, DDO, OSBPL1A, CSRNP1, LYZ, RAB23, ITGA6, GPX3, NKTR, TLE4, CEP112, ABTB1, INTS10, BNIPL, PCSK7, KCTD10, PASK, PPP1R14A, XBP1, RGL1, S100P, BMPR2, DNAH6, ESPN, PPP1R9A, NELL2, IL18R1, GMPR2, FAM153A, VAMP8, ZFP36L1, SLC29A1, CD302, AXIN2, MAX, CDA, ZG16B, PDE2A, AKR1C2, CALM1, TMEM220, CHST2, CD320, RPL22L1, SYT11, SLFN5, LMCD1, CCL3L1, SLC39A4, TNIP3, PRKRIP1, ARHGAP32, REEP3, RGS5, BEGAIN, VAMP4, PIK3IP1, CLEC12A, XPC, ACSS1, SLC2A5, MANBA, COX15, PRDM4, MT1X, TSPAN32, CCDC167, ERAP1, ACAT1, SULT1A2, IARS1, PIGN, UNC93B1, MIER1, SEL1L3, RGS2, HKDC1, TRIB3, S1PR1, GRIK1, DENND6A, ZNHIT6, ZNF124, RPA1, CDC25B, TSPO, ZYX, BATF3, FAS, CERK, VPS26A, VCAM1, TOX, PTPRE, TRAF3IP2, PLEC, YWHAH, CALU, SH3YL1, IL7R, PCSK5, CNPY4, CDC14A, CHRNE, GSN, INF2, KIF3A, GLRX3, NBAS, PARP4, CCDC12, CD160, SOD2, HSPBAP1, CLEC10A, TSPAN3, LST1, IL32, PEDS1, TOMM22, ORAI2, FLT3, GPX7, DOK2, MLST8, AVEN, HLA-DQB2, LEPROT, MRFAP1, BCAR1, CXCR2, BACE2, IL23R, CCDC85B, LYVE1, DRC8, LAMC1, EDN3, RALBP1, RAC1, IGSF10, VNN2, NOP16, SCNN1A, CTNNB1, AFAP1, CAV1, ASRGL1, CCDC149, PI16, ITM2B, RBPMS, NDN, GSTA4, RASSF6, PLXDC2, GPBAR1, ADCK1, C1QB, ARHGEF40, KLKB1, SH3BP1, NBEA, CDKN1A, PES1, SRSF6, USP53, CCND3, ZNF493, SYK, RNASE6, SPTLC2, RGCC, CKS2, ZNF24, NMUR1, GALNT4, UGT2B17, HMGN3, MBLAC1, TMEM258, GADD45B, TRIM4, AK5, TRAF3, TSPAN14, GINS2, LMAN2L, DCTD, SUCLG2, OAS1, EIF2AK2, TNFRSF25, CCDC24, CHPT1, CA2, SIRAL2, PGAM1, VPS9D1, AASS, PHGDH, UCP2, LHFPL2, SMPDL3A, ATP10A, ADAT2, ASCC1, COQ5, TNFSF4, LINGO4, SLC41A1, PTPRN2, AEBP1, MRPS31, SSC5D, F2R, AFF3, EXOSC3, USF2, SESN1, ZFP37, ATP1B3, MTSS1, GCHFR, LY6G5B, CRTAM, TELO2, ISG20, ESM1, SON, KLF7, LRRC32, ACTN1, CD63, OCLN, DISP2, SLC40A1, PNPLA7, CDK5R1, FCGRT
Column: 12672_2025_2636_MOESM2_ESM.xlsx-S2-Table_S2_The_result_of_eQTL_Mendelian_Randomization_analysis

Paper: PMC12085524
